Paper: PMC12579199
Gene lists read by software from the paper's tables and supplementary files (Rummagene). Names were converted to human gene symbols, whatever the organism studied; row order is not kept.

Column: 41467_2025_61698_MOESM3_ESM.xlsx-S3_local_pLoF_rescue-gene_symbol
Genes (57): CBL, MSH6, RP1, UMOD, RP1L1, MYO7A, PIEZO1, NPR2, RYR1, DEAF1, SAMD9, TGFB1, MLH1, CAPN3, FREM1, CLCN7, WFS1, CLCN1, ABCB4, TECTA, CYP11B1, SPTA1, RDH12, BRCA2, GP1BA, TTR, MTSS2, SCN4A, SPG7, LDLR, SYNE1, DNMT3A, COL4A4, PDE6B, GUCY2D, TTN, MARS1, CRB1, AIRE, MC4R, MAP2K2, GJB2, BEST1, WNT10A, IFIH1, INS, RLBP1, CLCN2, COL7A1, ABCC6, VWF, SLC3A1, COL6A2, TMC1, KCNH2, CPT2, ALPL

Column: 41467_2025_61698_MOESM3_ESM.xlsx-S4_77_haploinsufficency_genes-gene_symbol
Genes (77): SLC2A1, ARID1B, SOX11, DYRK1A, RAI1, OTX2, CTCF, ASXL1, TCF4, GATA6, WAC, NFIA, CIC, POGZ, FOXG1, ZEB2, KMT2A, NFIX, GATA2, PAFAH1B1, TCF20, KMT2C, ARID1A, MEF2C, HIVEP2, CHD7, SOX9, ADNP, PURA, ANKRD11, SYNGAP1, SETD5, GATAD2B, CHD2, SCN1A, TRIP12, BCL11A, ZIC2, SETBP1, SON, MYT1L, SATB2, TBR1, HNRNPK, MBD5, ASXL3, SCN2A, CHAMP1, EP300, PBX1, ARID2, AUTS2, GRIN2B, SETD2, TBL1XR1, RERE, KAT6B, KAT6A, SHANK3, CREBBP, KMT2D, ZNF462, MED13L, FOXP1, CHD8, PHIP, EFTUD2, STXBP1, KANSL1, ZBTB18, ZMYND11, SOX5, ASH1L, EHMT1, AHDC1, CTNNB1, NIPBL

Column: 41467_2025_61698_MOESM3_ESM.xlsx-S6_lof_curation_results-gene_symbol
Genes (69): ARID1B, SETD2, CHD8, RERE, SCN1A, SETBP1, KMT2C, GRIN2B, CTNNB1, SETD5, MBD5, TBL1XR1, NFIX, EHMT1, STXBP1, KAT6A, CHD7, MYT1L, SOX9, SHANK3, KMT2D, HNRNPK, ARID2, KANSL1, HIVEP2, OTX2, SLC2A1, ZEB2, BCL11A, RAI1, ANKRD11, KMT2A, MEF2C, PBX1, ASXL1, DYRK1A, NFIA, SON, PHIP, ASXL3, ADNP, TRIP12, TCF20, NIPBL, CHD2, ARID1A, WAC, GATA6, SCN2A, MED13L, SYNGAP1, SOX5, CTCF, TCF4, CREBBP, ZMYND11, GATAD2B, ZNF462, CIC, EP300, AUTS2, CHAMP1, POGZ, AHDC1, TBR1, ZIC2, ASH1L, FOXP1, KAT6B

Column: 41467_2025_61698_MOESM3_ESM.xlsx-S8_sqtl-gene; 41467_2025_61698_MOESM3_ESM.xlsx-S8_sqtl-group
Genes (6): MEF2C, NFIX, ARID1A, ZEB2, RERE, CTNNB1
